Paper: PMC6345028 (part 7 of 12)
Source: Rummagene, which extracts columns of genes from supplementary tables. Genes are given as human symbols even where the study used another organism, and not in the table's order.

Column: 13073_2019_615_MOESM9_ESM.xlsx-podocyte_de_filtered-DE_results_from_comparison_of_CN0_to_CN7
Genes (14): COL4A4, COL9A1, MSMO1, SEPHS2, NFASC, STMN1, TNNT2, RSBN1L, TUBA1A, CA2, HMGCS1, TUBA1B, CD9, TNNI1

Column: 13073_2019_615_MOESM9_ESM.xlsx-podocyte_de_filtered-Unnamed_12
Genes (54): IGFBP4, WT1, WASHC1, SLC6A6, SRSF8, S100A10, SELENOH, AQP7, QPRT, SMIM30, NTNG1, COX5B, ANXA1, SAMD11, PTPRQ, DDN, MT-ND4, CST3, TULP4, DGCR6L, FTL, NDUFB1, MT-CYB, ARF6, VAMP8, GYPC, ID1, PABPN1, DCXR, DACH1, SBSPON, MT-ATP6, CA11, MT1X, BAG1, SEMA3B, CFAP45, ATOX1, ZFP36L2, SDC2, ATP5MJ, P3H2, LY6E, H2AC25, CTNNBIP1, CITED2, S100A4, C11orf71, FOLR1, HOXD1, SERINC5, MT-ND2, TRIOBP, LTBP4

Column: 13073_2019_615_MOESM5_ESM.xlsx-Cluster_0-Gene
Caption: ribosomal proteins, including ‘translation initiation’ and ‘ribosome biogenesis’, consistent with enhanced growth (Additional file **5**)  Differential expression analysis between organoid and hFK samples. Results from differential expression analysis between organoid and hFK samples used to identify a signature representing the main differences between the organoid and hFK datasets. (XLSX 2050 kb)
Genes (1694): UBA52, MICOS10, NOB1, PBK, GRPEL1, TMEM107, DSP, CNOT7, EIF4A3, KATNBL1, EHD2, CACYBP, SNAI1, OXSR1, YBX1, COL18A1, TACC3, RPL13A, PLD3, CCT5, DTYMK, MTR, OST4, H1-3, CAPG, NFATC2IP, IP6K2, MTSS1, RDH11, EPB41, BEX2, MECOM, SEMA5A, CCNDBP1, PPP2R2A, DYNC1H1, HMCES, TEX30, SNRPA1, YEATS4, RTRAF, CHD3, CLIP1, PABPN1, SUN1, G3BP2, TP53I3, WDR6, CALD1, MTA3, ACTB, APRT, LTBR, RPS23, PGRMC1, TNS3, SF3B5, HSD17B11, CD151, LSM8, TPBG, PCDH7, MAT2A, SURF1, KGD4, MYLK, RAN, SFRP1, GMCL1, HDGF, MSI2, ADAMTS9, THSD7A, GPANK1, CDK6, METTL5, MYH10, NSA2, CBX5, ATP1B1, TTC19, TM4SF1, FAU, MTDH, SEC11C, CNDP2, RPLP1, ACLY, GPX1, EZR, G3BP1, TLK1, DNTTIP1, INO80D, RPS8, HNRNPA1, ASH2L, CD46, SRRT, CRABP1, ZYX, FAM111A, UBE2D2, SMC3, PUM1, CPSF2, H1-1, RASL11B, RPS9, TNC, COMMD4, EGFR, PCMTD1, KCNJ8, HMGA1, PPP2CB, FRMD4B, SEPTIN7, NRP1, RAB31, USP46, H2AJ, CDCA5, PLPP3, TOPBP1, WDR1, HEXB, HIF1A, PSMD5, RNASET2, RAB13, KIF15, CDC42SE2, SRRM1, HIRIP3, RRM2, ACO1, CD34, JPT2, ITGA4, BID, PPP6C, RPS14, RECQL, NFE2L1, FBXO9, RPS17, UBAP2, CEP135, ERG28, PKM, AGTR2, COL6A3, ESAM, TECR, ARL6IP6, TOMM22, PEBP1, MTHFD1, ATF7IP2, CCN2, KCNE4, PSMD3, SPPL2A, TOP1, CENPK, SMAGP, LCMT1, CYSTM1, GPN3, POP7, APMAP, ANXA11, LATS2, PTPN12, TMEM237, SSRP1, RPL5, RPS27, RBM3, LEF1, TMEM179B, SMC4, GDE1, SNRPG, HSPA5, CCDC112, CPSF6, YY1AP1, LBH, RAB8A, RSL1D1, RRAS, NDC80, TNFAIP1, TMBIM6, IFT57, CBX3, MRPL22, ISOC1, ZNF622, HYAL2, LHFPL6, TSLIG3A, RFXANK, MTHFD2, SEC61G, CCNL2, TFAM, MTRFR, ATAD2, MVD, NUF2, PALLD, PJA1, FZD1, AP3S1, PPIL3, ODF2L, DHX15, FKBP8, INKA1, MYL6B, TK1, VBP1, DDX46, ACTA2, TPI1, VAMP7, CCNB1, COX7A2L, B2M, EIF5, PFDN5, SQSTM1, DZIP1, FAT1, RPS15A, KIF9, GNAS, TCEAL7, EFEMP2, TPM1, NDUFA8, LRRC17, HSPA9, ADGRA2, MRPL10, CENPC, CDK2, NME1, ALDH1A2, CSRP2, ID3, UTRN, ZSWIM6, FBXO21, DNAJC12, ZEB2, ZEB1, PTTG1, COL9A1, MT-CYB, NUP107, SEC61B, MAPK8, SLC38A1, H2AC6, DKC1, DAP, PSMD14, CXADR, NSMCE4A, FSAF1, FIBIN, RTL8C, ENOSF1, TKT, MPHOSPH9, COX5A, ACTN4, MTHFD2L, UFM1, RBFOX2, NUDT14, ACSL3, HS2ST1, CDKN2AIP, TSPAN9, RFC3, CNIH4, PSMD11, HLA-C, DPM1, LSM14A, PDGFC, ELAVL1, NFIC, FTL, LRPAP1, AGTRAP, UTP6, ANAPC13, TIMCC, B4GAT1, RPS15, TCEAL3, AHNAK, NCALD, QPRT, MCTP2, TALDO1, RNASEH2B, ZFPL1, IGBP1, PHF14, YWHAG, SMC1A, SON, ZNF770, RFK, NT5DC1, MND1, UACA, TSTD1, HSPB1, GLYR1, RIDA, PPP4C, NEDD8, REV1, PBX1, PHPT1, NHLRC3, PFN1, COL6A1, COL1A2, SMIM12, ENSA, TM9SF3, MTCH2, CDCA4, PFKM, TSPAN14, UBE2T, ATP6AP2, RBX1, KDM2A, UQCRB, PAPSS1, SYNE2, WASL, CCDC28B, HOXA9, SYPL1, BLCAP, MFGE8, BUD23, CNN2, HAT1, ARMC8, HEPH, MAGED2, DEK, MCL1, PTP4A1, EEF1A1, PCDH18, DSTN, COX5B, CDK5RAP3, CDKN1A, HIBCH, PRCP, ATP5IF1, LMNA, EGFL7, IMPDH2, FEN1, MACROH2A1, TPGS2, CLDND1, ANKRD46, DTWD1, RPF1, NFYB, VAT1, GCHFR, WWTR1, PLSCR1, UGCG, CD99, CNOT1, DNPEP, SFXN1, MDFI, RNF7, CKAP2, RCC1, RPA2, NDUFS5, HIPK2, KHDC4, NRIP1, TMEM123, CLU, CKB, ITGB1BP1, EIF4A2, RPS28, ZFAND6, MORF4L1, ACYP1, ADSS2, MIB1, NSD1, PCLAF, PARK7, TUBB2A, PODXL, SMAD5, NASP, CAST, HPRT1, DKK1, MCM3, PAK2, RHNO1, SRSF2, HSPG2, PCNA, RPL13, SEMA6A, TPP2, SQLE, RIOK3, RNASEH2A, TCIM, TTF1, MLF1, COA3, TUBA1C, PRICKLE1, BST2, CENPW, PLXND1, EZH2, MCM6, FSTL1, PSAP, PPM1K, SH3RF1, MAP1B, RPSA, FBN2, RAB6A, CHRAC1, SFRP2, VPS35, SUZ12, SVIL, TMEM106C, EDNRA, PPP1R14A, DDIT4, IFITM2, HNRNPAB, KIF22, UTP11, PGM2, ISLR, POLE3, MZT1, MRPS26, C1orf21, JMJD6, RPL19, EIF3D, DYNLL1, NUP62, RAD51C, HLA-B, LXN, ANGPT1, IQGAP1, RPL34, COL6A2, AGRN, NAP1L4, LSM5, CNRIP1, NDUFA11, ITGB3BP, SLC25A5, HNRNPDL, JPT1, CISD2, ECSCR, CCDC90B, PSMC3, PDHA1, NDUFA9, LGALS1, DDR2, TRIM33, CERT1, YME1L1, PRDX2, EIF3L, RERE, LDB2, RNF138, SEC62, RPL10A, HADHA, DPH5, LBR, PTBP3, CCDC34, NDUFB6, TAGLN2, KRT8, DCTN3, PXDN, RNF26, HELLS, HNRNPA2B1, HDIP1, BRCA2, TDP2, DDX23, DBF4, SMARCA2, RDX, CD164, ROR1, NVL, APPL1, PAX8, TPM3, SSNA1, AMOTL2, CDK1, CTSC, RPL10, NSD2, TJP1, ZNF706, DESI2, UBE2I, SLTM, ALDOA, ETHE1, FOS, RSRC1, TMPO, MYO9A, SCAPER, POMP, SEZ6L2, BAG5, ATP13A3, RPL6, RAB7A, SLC25A11, CHCHD1, OLFML1, UBE2C, EIF1, C1orf122, LAMA4, FAT4, PDCD10, ZWINT, CREB5, FST, SRSF7, DYNLT2B, COMMD6, PLPP1, TYMS, RPS5, MATN2, THY1, ARL5B, MT-ATP6, COTL1, PSMD2, CAMTA1, RPL36AL, MRPL19, DDX39A, ASAP1, ALCAM, CANX, ALX1, NUPR1, SHKBP1, RPL18A, BAX, SOCS3, PTMA, TERF1, EHBP1, ARPC1A, RPL32, HSDL2, RPE, ZMAT2, RAB11FIP1, GSN, DMTF1, HMGN5, ABRACL, PDE1A, BSG, CD83, ORC4, TANC1, RGS3, TCEAL5, DYNC1LI1, NUSAP1, PPA2, CRIP2, CDC27, SPTSSA, RPL39, RPL27, RPS20, NR2F1, CTSD, CFAP298, RPL41, GLUL, GNG11, H3-3B, ALG8, KPNB1, SH3BGRL3, DUT, HNRNPF, CD320, PBRM1, NECTIN2, NUCB1, ADAM17, NOP58, FNIP2, DERL1, EXOSC5, CD9, FBLN2, COX14, SERPINH1, ACADM, LRP10, BUB3, G0S2, IGFBP4, AKAP12, SLC25A39, SDHA, JUNB, SH3BP5, CHMP2B, CYYR1, FKBP2, HMGXB4, SESTD1, GOT1, WDR33, PPP1R12B, H1-0, NRAS, YARS1, EEF2, FBXL15, EIF3H, NAP1L1, S1PR3, S100A11, NUDT5, SREK1IP1, BMP4, UQCR11, UFL1, FYN, MOCS2, CIRBP, ARHGEF12, CNPY2, COPS9, H2AZ1, GGH, GNAI2, CHMP1B, CCNA2, ANP32A, SRSF10, CREB3L2, BIRC5, MIS18BP1, PON2, MT-ND2, UFD1, PTBP1, HMGB1, RNF5, FGF7, PCF11, SPINT2, RBBP7, CPSF7, MED30, ACTG1, TCEAL8, RNPS1, SH3BGRL, PDGFRA, RAE1, MSH6, ARMCX3, RNF168, GYPC, LAMC1, FNDC3B, CRTAP, EIF4G1, IQCB1, TCF4, C7, NUDT21, SCLT1, POLR2I, PPIB, CENPH, GJA1, IGF2, CLK1, CDCA7, COL21A1, ABCC9, NR2F2, MEST, PIK3C2A, TELO2, ZNF462, PRP4K, NACA, RPS27A, CAPN2, TMEM97, SMAD1, GAS2, RTN4, PRPS1, SNRNP40, ILKAP, IFITM3, PRR13, DCAF7, ME2, RARRES2, SNRNP48, MLLT11, SRP9, TOP2A, ITSN2, WDR48, AAMDC, MIEN1, MPHOSPH6, CD200, RPL12, TRAP1, SDCBP, PSMB5, DLGAP5, SLC25A6, CD248, RPS4X, ADPRS, BCAM, DDX17, ATP1A1, ATP5PD, SMS, NCOA7, ENOPH1, ATP5MC2, CARHSP1, RPL22L1, COX17, PPP1R9A, COQ9, TAGLN, TCF21, INO80C, PTGIS, PYCR2, COL9A3, RBMS3, MYL12A, SRSF1, UQCRQ, UNG, EIF2S1, HMGN2, YTHDF2, CFDP1, PIN4, SLF1, SCCPDH, EXOSC9, PTN, MOSPD3, EMCN, DUSP23, ALG5, INSIG1, AAAS, GGCT, ATP6V0B, ELF1, RAD21, SVIP, SNRPB, CEP78, RPL21, SIX1, RNASEH2C, IMMP1L, DUSP6, PPP1R18, ZNF33A, NGLY1, NCAPH2, POLR3K, NTRK2, CENPF, ZFAND2A, RPS7, RPS3, POLR2M, DDX3X, PSME3IP1, SLC39A3, IRS1, STAG2, RPS16, CFLAR, BTF3, RPL35A, S100A16, EFHC1, RPL31, KIF2A, FLI1, DDX21, APH1A, JAM3, CDC20, HMGB2, BTG2, NAA20, PRPS2, STING1, ALDH18A1, NFATC3, ANXA4, PAWR, NPM1, RPS24, NUDC, WAC, MEF2C, PAIP1, AIFM1, OAZ1, SINHCAF, NIPSNAP3A, RPA3, FNBP1L, BGN, TRMT112, TSEN15, UBE2K, HERC2, ATAD5, LMF2, COASY, KLHL13, PRXL2A, TMEM50B, AZIN1, GNB1, KIF20B, GPM6B, PRSS23, SSR3, TPM2, TLE1, MTFR1L, TEX264, ADRM1, SLC25A4, MT-CO2, LPAR1, FBLIM1, CSRP1, GYG1, HSPE1, MYL12B, N4BP2, GTF3A, MMP2, RACK1, SELENOT, VPS29, ANP32E, PGLS, ELOVL6, NDUFB4, DMKN, SDF2L1, SMC2, ATG4B, CDC42EP3, DNMT1, AK2, PSMD10, ISG20L2, QSER1, TUBB4B, HEXIM1, EEF1D, NEDD1, TMEM170A, UBXN1, MNAT1, FAM13B, IGFBP5, THSD4, TRMT6, CTPS1, CENPE, RBP1, MESD, HSP90AB1, CDH11, HERPUD1, CSE1L, CSRNP3, NINJ1, BCL2L12, RPS3A, NSL1, MKI67, PTGES3, MEIS2, MCAM, MRPL57, SGCE, COL1A1, KTN1, RPS18, S100A4, CTNNAL1, FLRT2, CCDC6, DYNC1I2, RPL37, CCN1, FSCN1, BRK1, ITM2A, RBBP8, COL5A2, GPBP1, CDC37, FZD3, RHOBTB3, MT-ND4, PA2G4, MAT2B, SNAP23, ROBO2, ALKBH7, RAD23A, DPYSL2, CHD1, PSENEN, MGST1, HAAO, SYT1, SELENOK, CTDSPL2, TUFM, POLR1D, DUSP1, PRIM1, ALDH6A1, HEBP1, LPIN2, MLLT3, CYBA, TMEM204, OLFML3, PLEKHA5, BEX4, RPL4, EI24, EHD1, UBA6, TUSC2, EIF2AK1, RTN3, SLC16A1, PBX3, KANK2, COL5A1, NDUFS8, NDUFC1, BLOC1S2, PGK1, CCT4, CAAP1, PFDN4, ATOX1, RPL26, XBP1, CSTB, HES1, RPL29, RO60, FUS, PSIP1, CCDC43, NUDCD2, LSM3, RRM1, COL3A1, UBE2E3, ELOB, CFAP68, HADHB, ERGIC3, SLU7, ROCK1, CAVIN2, RGS12, EBP, CEP41, GULP1, NEDD9, FBXO5, IDI1, TRA2B, RFTN1, HNMT, PRPSAP1, RPS25, ATP5PO, LGALS8, TOMM7, RAB11A, CHEK1, H2AZ2, EMP1, PLK2, YWHAZ, CD59, CTNND1, GINM1, HOXA6, SESN3, ENY2, SPAG7, TPT1, ZFYVE16, ENG, MYO6, YWHAQ, OBI1, IFI27L2, CC2D2A, G2E3, PCOLCE, GSKIP, API5, PAK1, ZNF738, LEPROT, CAMLG, PPP1R15A, KRAS, CAPZA2, POSTN, ERH, MCM5, ATXN1, RPN1, PPAT, ANXA1, RPS12, MIS12, MSH2, SNRPD2, MICU2, ATG3, RBM23, HMCN1, EEF1E1, CD2AP, MDK, ANTXR2, REV3L, VAMP3, PLEKHA1, NPEPPS, ATP2B1, FANCL, DDX1, HMGCS1, BCL7A, CKS2, EBF1, LOXL2, RPL30, RPS11, SSR2, RPL17, CYBC1, CLN6, FUNDC2, MRPL17, EFNB2, GABARAPL2, MAP4K4, ZMPSTE24, LTBP1, UQCRH, ALDH2, WBP2, NIPA2, ANXA6, RPL8, UBA2, HNRNPR, MPC2, OXA1L, RNF130, TUBB6, TSPAN12, MSMO1, FADS1, LUC7L2, ALDH16A1, COMMD3, PLVAP, CYRIB, TOR1A, LYPD1, PSMA7, CKAP4, OXR1, CALM1, AJUBA, HMGCR, CTSL, DCTPP1, RPL22, ELF2, VAMP8, PIH1D1, MCM4, CCND1, RPL7A, CAPZB, NAA38, CEP68, VIM, UBL7, SPECC1, ETV5, DCK, DDIT3, PPP4R3A, BCAP29, USE1, DNAJC9, FDPS, DNAJA1, MT2A, PIK3R1, RNF13, TRIAP1, NFIB, SNRNP25, PPFIBP1, CSTF3, MT-ND3, RPL23A, NID1, CYCS, GSTO1, BOD1, RPL36, DACT3, PITHD1, FREM1, NUDT16, AKR1A1, TMEM87A, BEX1, LGMN, LRRFIP1, UBE2L3, EPB41L2, FADD, NUDT1, VHL, SPNS1, CKLF, RLIM, AKAP9, RPA1, RRBP1, CHD7, HAUS2, DERA, RAI14, HOXA10, SUB1, SNAI2, AP1S2, TMEM43, HINT2, THOC6, PDLIM7, GADD45A, CENPU, VPS28, TNFAIP8, PRELID3B, MT-ND1, ENO1, LIMA1, STAU2, RPL23, STMN1, RPL14, TAPBP, DHX40, CDK5RAP2, UPF3B, IFRD1, SPDL1, PTPN11, C1orf35, DAZAP2, RPLP0, LSM4, ETF1, PNN, TFPI, CCDC137, MANF, EDF1, USP39, SCOC, ARHGAP18, LEPROTL1, GLRX, ILF3, SUPT16H, HMGB3, CENPM, CENPN, MRE11, ASMTL, GPBP1L1, HACL2, PCDH9, SRSF5, CASP3, BCAP31, ZFAND5, SPC25, CARD8, TUBB2B, TOR3A, RERG, GPC6, SDHB, MSRB3, PFN2, SOX11, ACAT2, MFAP4, NME4, RPL11, SELENOP, DBI, KNOP1, NCKAP1, RFC1, KIF23, EFNA1, CYC1, HDDC2, ARPC5, SYNGR1, ZBTB8A, KBTBD2, ITGB1, PACSIN2, ORMDL2, LITAF, ASPM, CSNK1D, TUBG1, UBAP1, AFDN, CDKN3, MPST, ZNF32, FDFT1, POLD2, RPS2, MYC, MT-CO3, TSN, STK4, PRKCI, SMIM30, CPED1, TGIF1, ARHGDIB, C1QTNF4, DTD1, GLTP, WFDC2, TMEM147, HNRNPH2, ZNF714, ST3GAL1, SLC25A3, CPE, MYL9, COL4A2, CIAO2B, CNN3, NAE1, RPP38, JTB, CLDN11, AIMP2, G6PD, EIF4A1, ANTXR1, RPL9, ORC6, TPX2, THRAP3, IFI16, RFC4, BRIX1, DDT, PHB2, UBB, TXNL1, NNAT, MT-ND5, LETMD1, UCHL1, ACTN1, MIS18A, WASF2, USP1, SRPK1, NDUFS6, INTS10, PCMT1, PLEKHB2, CAVIN1, SS18L2, ST6GALNAC3, TGOLN2, IKBIP, TUBB, PTPN14, NCAPG, BAZ1A, PEG10, LAPTM4A, QSOX1, EIF2S3, ARL6IP1, PDLIM1, UNC5B, SEC14L1, SERPING1, EIF3F, THOC2, TMX1, THYN1, CNTRL, JADE1, CD47, DDAH1, PHGDH, KIF5B, RPN2, DCN, DNAAF2, TSR1, TACC1, AURKB, MAP4, OSTC, PTPRG, RPL15, STAU1, TMEM100, NUP58, RAD51AP1, BTG3, TSPYL2, DPY30, SETBP1, NPM3, RPL28, YWHAB, ARPC1B, JUP, SGO1, XRCC5, RPL3, SLC52A2, FBLN5, MOB1A, IVNS1ABP, FTH1, FAM107B, MEIS1, TMEM14B, C12orf57, AK6, POLD3, PIN1, CEP20, FZD7, ELK3, CCDC85B, HP1BP3, PAPOLA, CKAP5, UCK1, TMED9, S100A10, IDH1, TMEM109, AIF1L, CLNS1A, FKBP10, RPL24, EIF3M, ATP2C1, ALDH3A2, ITPRID2, AZI2, LURAP1L, C21orf58, CLSPN, ZNF704, PABPC1, DYNLT3, PHACTR4, FLNA, PRKAR1A, SLC37A4, NAMPT, CLDN5, RPS29, NFIA, EIF3I, SPCS2, EIF3E, MCC, EIF6, CDK2AP2, VRK1, LRRCC1, BNIP3L, RPL38, CD74, DHCR7, NUP35, CCND2, LDHB, RHEB, TPM4, LCORL, TUBA1B, MCM2, C19orf53, VCAN, RUNX1T1, MOXD1, PMM1, PRC1, IARS2, RPL35, KDELR1, IER3IP1, COL4A1, MRM2, PDIA3, DECR1, EGR1, TP53RK, HNRNPUL1, UCHL5, RANBP1, BACH1, COPS3, SF3B2, SNX2, RPS10, HSP90AA1, THOC1, TMEM128, PSAT1, KLF10, METTL21A, KIFBP, ZNF93, TMBIM1, ZNF83, PIMREG, PTPRF, MRPS31, ATP2A2, PSME4, HACD3, MAGEF1, GTSE1, APP, AOPEP, RWDD1, SEPTIN11, MCM7, CISD1, C4orf46, NRP2, RPL27A, DCAF6, TGFB1I1, C6orf62, LUM, DYNC2I2, PPIG, PARM1, CDC42EP1, SGO2, NREP, PTS, KRT18, FKBP1A, GLMP, RPL7, HOXB6, CCDC8, SELENOW, PELO, HSD17B12, EXOC5, TRAPPC6A, OCIAD2, GET1, ARPC2, MT-ND4L, AURKAIP1, GPAA1, EXOSC8, IFRD2, RPL37A, RFC5, YBX3, CREM, S100A6, TGFBI, EHD4, RGS2, LTBP4, CCDC80, GMNN, MRPL18, C1QTNF3, CKS1B, HOXB7, MINDY2, MGME1, MT-ND6, SYNCRIP, GTF2A1, PPP1R16A, KLHL23, SLC12A2, AP3M2, EIF3G, EMC10, GINS2, HMGN1, KPNA3, SNRK, RAB10, SBDS, CEP295, MRPL23, IPO7, INSIG2, THRA, ATP5PB, ITFG1, SURF2, PSMB6, ARHGAP24, TSHZ2, TMSB4X, WDR54, RPS6, SMIM19, YIF1B, EIPR1, DPH6, RFC2, NOL11, TANC2, NOP53, RPS13, FADS2, LMBRD1, TMEM219, DEDD2, ANGPTL4, PTTG1IP, LRRC4C, TIMP1, FKBP7, LIG1, SLK, SCG5, CXCL12, SPCS3, U2AF1, CYB5A, MAD2L1, PPM1G, CANT1, PSMC4, RPL18, RPLP2, BEX3, HNRNPA0, TXNRD1, CLTA, RPL39L, MRC2, HINT1, GLOD4, ZFP36L1, ESD, ARPC5L, PHLDA1, NUDT15, PDGFRB, CPAP, LRP1, HNRNPU, PCBD1, GRB2, C1orf54, ST13, PMVK, PPA1, MRPL52, RNF24, PCDH17, WEE1, XRN2, FN3KRP

Column: 13073_2019_615_MOESM5_ESM.xlsx-Cluster_1-Gene
Genes (1469): ACIN1, CREM, NAGA, MYLK, KIAA1191, HIKESHI, SELENOH, MEF2C, ITGB1BP1, FNIP2, ASPN, CYP1B1, NUSAP1, DST, TRAM1, RCHY1, BTG2, PRKG1, RAD50, KDELR3, API5, RPS13, PYCR1, CREB5, RAB2A, ZFP36L1, ZCCHC24, ANP32E, MT-CO3, STIP1, YAF2, PTPRF, MTHFD1, RNF138, IGFBP4, CENPU, ATP6V0E1, HNRNPA2B1, UTP11, BICC1, CCDC88C, FOSB, IER3IP1, ETFDH, MSL3, MYL12A, COL5A2, MEX3A, RPL12, ARL3, PLIN2, CCDC85B, EIF4E, ID1, MOXD1, UBA2, UNG, CNPY3, KTN1, SETBP1, CLDN5, AP3S1, PUM2, PAK2, CDK1, UMPS, ERBB2, MXRA5, CD34, APOO, S100A10, CCAR1, TOP2A, ELOVL6, CENPH, C1orf21, SMAD9, SMARCD1, MTX2, SFRP1, RPS24, PPIE, MRPS9, NSD3, BCL7A, CCDC34, MRPS15, FBN2, RTL8C, ARPC1A, MYL12B, BTF3, CCNB2, JCAD, USP53, ST6GALNAC3, MFGE8, CLU, TMA7, LMNA, PIN4, COL1A2, NUPR1, PTBP1, SESTD1, CREB3L1, HIRIP3, OLFML3, RPS3A, SYNE2, CDH2, DMKN, FILIP1L, PPP2R5C, SULT1C4, FIBIN, PDCD4, VAMP5, SUZ12, TMEM218, MRPL54, CLSPN, PPIL1, EIF5, LASP1, BAZ2B, LMAN1, YIF1A, MIDN, TUBA1A, SCAMP2, ASPM, TAX1BP3, KDELR2, TK1, SLC3A2, STAT3, PALLD, RPL36, PPIB, ATP1B1, MYH10, TNPO1, ZNF827, NOM1, UBE2N, HIF1A, SAFB2, MGST1, PPP1R3C, GUCY1B1, TP53I3, ARHGAP28, TRIQK, MAD2L1, ZNF638, STX7, ARL6IP5, C1QTNF3, MARCKSL1, TRIO, EMP3, RPS12, TRIB2, CETN3, ERH, PA2G4, LOX, RPL6, RARRES2, MAP1LC3A, UQCRC2, EI24, IGFBP7, LEPROT, ODF2L, RPL23A, PLXDC2, RAB31, TPPP3, MT-CO2, INKA1, BAZ2A, CYB5A, MAP1B, TMBIM4, VRK1, TPM1, CWC15, SOX4, BAG3, UBE2G1, PPA2, CCDC28B, BIRC5, RPS25, EIF1, MAP4K4, UACA, FGF7, HLA-C, RAI14, TMEM204, PDE4D, DCLRE1C, EIF4EBP1, LDHA, CENPK, SMC2, KPNA2, SPCS1, MORF4L2, DKC1, FLNA, RPL31, MYCBP2, PBX1, NPM3, CRABP2, ZWINT, RPL21, PARP1, SLC39A3, TNC, ACTA2, MVD, RPS7, ALDH7A1, CYBRD1, EIF4A1, EIF1B, RAD21, NEDD9, CKAP2, HNRNPH1, HUWE1, PTN, DRAM2, ZBTB10, OGFR, ISLR, TSPAN3, CLK1, ROCK1, MRPS16, SON, TSPAN12, RPL34, INHBA, APEX1, SMTN, ZFHX4, MT-CO1, EMP2, ATP5F1A, RGL2, ARHGEF10, LHFPL6, RASL11B, TEX30, PDGFRB, UPF3B, TCF21, AKR1A1, CDC42SE1, HELLS, MSMO1, LUZP1, POU2F1, PRC1, CCNL1, S1PR3, COL5A1, ORMDL2, DECR1, KIF22, PRIM1, MAGED1, RHOC, GET1, ARID4B, ZFAND6, KAT6A, ODR4, ARGLU1, TPBG, UBE2D3, FMC1, NAP1L1, HEXB, CLDND1, SMC5, TUBB2A, RAD23B, RHEB, H2AZ2, PRDX4, LEPROTL1, ELN, PLPP1, RPS15, SEC24D, CCDC107, MACF1, WEE1, FXYD1, RPL28, METTL3, DDX41, WFDC2, GOLGA2, PRICKLE1, CXADR, ENOPH1, APMAP, ZFHX3, RPS20, TSPAN6, ZNF581, CTNNAL1, CDC42EP2, CCDC50, DYNC2I1, NASP, CTNNA1, RPL9, EXOSC10, PIH1D1, NUTF2, EML4, BMS1, FLI1, UBC, MRPS5, GOLGA3, BBLN, RPL8, ATP5MC2, TOP1, SNRK, SLF1, YIPF6, HNRNPD, SELENOF, RTL8A, OARD1, COL6A1, IFI27L2, OSBPL9, TMSB4X, RNMT, HAS2, FAM107B, MOB4, CNOT7, GMDS, MRPL49, RAD51AP1, CKB, NFYB, SAT1, GPATCH2L, HDGF, SLIT3, GYPC, GLOD4, HMGA1, EIF3K, ANKRD46, ATP5F1C, ROGDI, MYG1, PCDH7, PEBP1, CELF1, LAPTM4B, MMP16, FBXO5, DGUOK, CALR, GAPDH, DMAC2, FBLN5, PGM1, SRGAP1, LAMB1, CYB5B, MAP1LC3B, NUDT5, C1orf198, XTBD1, TIMP2, CSE1L, MIDEAS, CAST, LAMB2, CHEK1, CDCA4, HCFC1R1, TATDN1, TRA2B, ATAD2, UBE2T, MDK, ANAPC16, ACTG1, GNPDA1, HSP90AA1, SQSTM1, PCLAF, SERF2, NDUFA6, HERC2, ACSL3, EMCN, TIMP3, PSMA4, ENY2, HNRNPAB, MSI2, HAAO, SCAF11, MORF4L1, RPL11, UBL3, DEK, TOB1, SLIT2, NT5C3A, CNN2, SREK1, VIM, MZT1, KHSRP, SMARCA2, EDNRA, FZD1, CYRIB, HSPA8, SPCS3, ZNF331, HNRNPH3, SERPINF1, FAM174A, CLEC11A, TMX1, RPL35A, CD99, LYPLA1, TMED2, TMEM109, BOD1L1, IGF2, TOMM20, TCERG1, MRPS31, GTF3C1, GPC6, NTMT1, CHPF, PPDPF, SLC40A1, FTL, TMEM45A, SLC39A10, MGAT2, HNRNPA3, GLT8D2, FST, PTPRG, NAV3, TMEM115, CANX, TP53, SSPN, GNAI1, MTR, DKK1, LDAF1, INO80C, HDAC7, SPATS2L, SPTAN1, AKTIP, CTSK, EIF4A2, PICALM, DAAM1, RPN1, ACTN4, COL6A2, KIF5B, CALM2, LSM4, HMGB1, COTL1, RBM43, TFDP2, PPIA, PIK3C2A, CYYR1, BAZ1A, IFI6, IGFBP5, RPL29, NR2F1, CKAP4, CMC2, SWI5, PDLIM1, HOXD11, PAICS, RPS9, NFATC2IP, TNNT1, YTHDF2, AKT2, RPL10, RPL18, GMCL1, TKT, MEST, HOPX, EID1, UBA52, PDIA5, COL1A1, SIAH1, DYNLT2B, RPS15A, COX5A, CCDC167, TMEM14A, CAVIN3, THYN1, S100A16, NACA, ZNF83, PFN1, CHID1, BTG3, RPL15, SLTM, SNRPD1, XRCC5, H4C3, CD151, CDC42EP4, FLRT3, OAF, NDFIP1, JPT1, CISD2, MRC2, RARG, AKIRIN2, METTL23, ATP5PB, SPARCL1, ALX1, TLE1, TMEM97, CCND1, RSRP1, CERCAM, IL10RB, RPL17, R3HDM1, H1-2, RPS18, UBE2E2, ILF2, RPAIN, NINJ1, HIPK2, FBLN2, APP, ADGRL2, HSPH1, DPF2, RPL3, SULF1, MIF, RTF1, ARL6IP6, CEP135, MIS18BP1, ETV1, EFNB1, VCAM1, BRMS1, EPB41L2, CDC5L, ITM2A, NAA38, C12orf75, PARP14, GNG5, RPS14, TMSB15A, MGME1, LYRM1, CDH11, SULT1E1, AP1S2, DTYMK, ITM2C, RPL7, GPANK1, COL4A2, PTPN14, LCORL, WDR33, EPRS1, HMGB3, NT5C3B, MLLT11, STRA6, TAGLN, SCAND1, CALM3, SPATA6, NOP10, CHORDC1, SRGAP3, SLIRP, ST13, LTBP1, NDFIP2, COX7A1, BZW2, FKBP7, RUNX1T1, HNRNPA1L2, P4HB, FBXO17, SEC23A, BUB3, LTBR, TEAD2, RPL4, CNTN1, ANTXR1, ATP5F1B, JTB, PTTG1, SINHCAF, CWF19L2, ARHGAP29, ANKRD26, DCAF7, SLC25A3, UBAP1, FARP1, ZNF92, YIPF5, FBXO21, FAM114A1, TRAPPC6A, HMG20B, ERLEC1, POLR1H, ARF4, PELI1, MRPL32, ATP2B1, CHCHD3, MGP, GRN, ZNF503, SKA2, ZFAND2B, EMP1, PLAC9, QSER1, HDLBP, LRRIQ1, PPP1R7, FNDC3B, LTBP4, SOSTDC1, RPL7A, SERPINH1, PRKDC, DHPS, FHL1, LPIN2, STK4, GAS1, EBF2, S100A11, GGPS1, NAE1, HSPB1, PRPF38B, MKI67, PTP4A1, IAH1, RPS16, CCNB1, RCN3, MYO10, ATP1B3, ATP6V1B2, PPP4R3A, SH3KBP1, SPATS2, ABI2, RPL13A, YY1, ATP1A1, NT5C2, TTC3, VASP, RPL30, SIL1, CALU, CMTM6, GPX8, RPSA, EFEMP2, MEIS1, RSRC2, FADS2, SHISA3, ANXA1, STMN3, TRIM33, RPS4X, BNIP2, DHCR7, ZCCHC10, HDGFL3, MRPL23, PTPRD, CAMTA1, LIMS1, ARHGAP20, PTBP3, RPS17, ANGPTL1, ANAPC15, LDB2, DOK5, SSR4, PMM1, PTPN12, CKAP5, CSNK1A1, WWTR1, CBR4, HERPUD1, BASP1, KRT18, ARLN, CPED1, STARD4, DDAH2, GTF3C5, TGFBI, IARS1, RPL27A, ISYNA1, NNAT, SMC1A, RPL26, HSPD1, SAE1, KIF2A, DDR2, HLA-A, PAX8, PCNA, RRM1, CCT3, PLK2, OST4, LUC7L3, LRP10, TRMT112, RANGRF, ALDH1A2, PPP1CA, HLA-E, CD164, HNRNPU, RHOA, PHYH, TMF1, IL17RC, MCC, UNC5B, MPHOSPH6, HOXA10, BSG, BRD8, ITGB3BP, EIF3J, NUDT1, EPHB2, PRDX6, FAM162A, P4HA1, SNRPB, MECOM, IL11RA, RPL32, CD81, SDHB, ZYX, DDOST, STAG2, RSPO3, UGDH, RPS19, ABRACL, CLTA, SEC14L1, TPX2, CYBA, SCG5, NPM1, DDX39A, KPNA4, PNN, PELO, AHCY, AIF1, CMBL, INSIG1, SSR2, CTSD, CLIC4, RPA1, DNMT1, IGF1, COX17, COXFA4, SEC31A, POLE3, MCM3, JAM3, PRSS35, PDE1A, JADE1, SPARC, IARS2, TMEM214, ST3GAL4, DYNC1H1, EEF1B2, COX8A, EIF4E2, RPL13, ARHGEF12, LEO1, RBMX, CNOT8, DCXR, BABAM2, RPS11, PRRX1, RPA3, SLC25A6, RPL10A, BOC, SERPINE2, LIMD2, ADAMTS6, CXCL12, CXXC5, NFIB, LBH, MCM4, ALDH16A1, HSPB6, VMA12, CTSC, TPI1, CELF2, PUF60, TCIM, SERPING1, ATP6V0B, LYPD1, BTG1, MRPL33, ADAM10, FSTL1, CKS2, LUM, SH3BP5, NDUFA5, PRDX5, DSEL, SMC4, COA1, THSD7A, DLC1, CCN2, ROBO2, MRPL42, C1QTNF4, GLO1, SLC25A4, METTL26, U2AF2, MAPK1IP1L, KCNJ8, GPC3, NGFR, MAML2, ISOC1, MTCH2, FAM111A, ARF1, JMJD1C, PCBD1, CHD1, RAB13, RFXANK, FAU, SLC38A1, CFLAR, RPL37, LCOR, PHACTR4, MAPK10, ST3GAL1, MSRB3, RHBDD2, SMOC2, RALBP1, VCL, ALDH2, MYL6, METAP1, CSRP2, CPE, TIMP1, PSMF1, KLHL23, CD9, YTHDC1, RPLP0, UPF2, EIF3E, PTMA, EGFL6, VAT1, PPP3CA, SNRPD3, TMEM119, CNRIP1, CRYL1, COL11A1, RPL22, PLVAP, NR3C1, COMMD3, LRPAP1, RHOBTB3, SOD2, HEXA, MMP14, DNAJC9, MYC, OLFML1, GABPB1, YES1, CD248, BID, TTF1, RSL1D1, UBA6, UCHL1, CCDC127, TPRKB, COL12A1, LXN, WARS1, NACA2, LAPTM4A, RPS27, CENPN, ORC6, RBP1, CHMP1B, COL6A3, RPLP1, RBM26, RPL24, CEP41, PLEKHO1, HNRNPH2, COX5B, RTRAF, N4BP2, DUSP6, PCDH18, ISG15, H2AZ1, ERG28, GCC2, MICOS13, GINS2, NREP, CYLD, FKBP10, VKORC1, ATOX1, PAFAH1B3, FOXO3, CPAP, NRP2, CCDC14, ENG, NCOA7, GNAS, PTGES3, INIP, RHOD, SRSF1, COX7C, COL14A1, IER3, HOXA3, GJA1, SVIL, RPL19, HOXB7, ERBIN, GALK1, ITM2B, DHX30, ALDH18A1, RPS10, CEP57L1, GET3, CDKN1A, FAM229B, COMMD4, TARDBP, NCAM1, CSAD, RPL18A, TRIP6, EHD2, ACTR3, NKAIN4, IDH1, SNRPD2, UFD1, AXL, PPM1B, CUEDC2, RAE1, RPS23, LYRM2, ADD3, NFIA, TMED3, YEATS4, GGH, NECTIN2, EIF3H, WASF2, TRMT10C, MACROH2A1, TERF1, PRMT2, VPS37B, PDLIM2, NFIC, HOXA9, TMPO, ITGA8, TUBB, OGN, LPAR4, AKAP12, SOCS2, TMEM9B, TMEM258, EIF3L, ITGA4, PMF1, POSTN, CCDC8, CBX3, SNRPG, FAT4, DYNLL1, THSD4, CUX1, NAP1L4, CRIP2, MYH9, ZDHHC4, NUDT21, C19orf53, HIF3A, SQLE, DSTN, COL3A1, MT-ND6, PRCP, HES1, NPC2, PHIP, ZFYVE16, ARHGAP18, SLC39A1, HPRT1, MOB1A, TES, ANTXR2, GINM1, TSTD1, RPP25L, PSAP, SRP9, SELENBP1, TMEM123, RNF13, CEP350, PLD3, SDCBP, HSPE1, ATP6AP1, KIF20B, PPP4R2, PRNP, CFL1, PLAT, ATP5F1E, OSR1, EIF3F, TSN, FBLN1, TNRC6B, MAT2A, TCF12, MFAP4, FUBP1, RPA2, HSPA14, ZNF24, KCTD12, ARID2, CLCN3, BCAM, UBE2C, CENPF, TXNL1, PPP2R3C, SFRP2, ATAD5, RPS27A, TYMS, FCGRT, MGAT4C, EZH2, MBTPS1, BLOC1S2, CCNT2, PTPA, RNASEH2A, SNAI2, GSN, MVB12A, CBX5, TDG, SF3A1, ABCB7, LDHB, RACK1, PARM1, VASN, EZR, IFITM2, ORC4, CST3, COMMD6, COL16A1, EXOSC8, LRP1, FBN1, CD47, NONO, AURKB, CCPG1, LRRC17, ILF3, SLC25A37, RBM23, GPX4, MAF, B4GAT1, GMNN, ARHGAP24, ZMAT2, CACYBP, TSC22D2, EBF1, PLAC1, TMEM59, F2R, ZNF714, PKM, ATRAID, RAN, ARL14EP, HMGA2, B4GALT1, SEPTIN7, DCN, CDO1, CFDP1, HOXB6, AEBP2, ALDH9A1, LGALS1, PLPP3, RPS6, LAGE3, LPAR1, BET1, SNAI1, NHP2, DBF4, MPC2, EIF4EBP2, CHCHD5, NRXN2, TPGS2, ENOSF1, TSC22D1, TSHZ2, PPIC, RPS26, MCM7, MIS18A, ZC3H13, CEP57, YWHAB, SMARCC1, ETF1, RRM2, PCBP2, PCM1, TGFB1I1, ANXA6, RPL23, HDAC1, RPS5, PSMB4, RPL14, HNRNPF, PABPC1, MIB1, ERRFI1, MRPS6, WAPL, STARD3NL, TBX3, TMED9, ARPC5L, MT-ATP6, ACTB, MT2A, NOP56, DNAJB11, ARL4A, RHNO1, DCP2, CTDSPL, COX4I1, RBM14, CD74, CAVIN1, CENPM, RBMS3, RPUSD4, SEMA3D, RRBP1, ARMCX1, NID2, GSTO1, EGFL7, LRIF1, BMP4, SNRNP70, CD2AP, SLC25A5, CDC37, GNG2, MAPK8, DYNLT3, IDH2, NTHL1, CCT2, PRSS23, SRSF10, FABP3, COL4A1, ARMCX2, SPPL2A, SYNGR1, TPT1, DEDD2, EFNB2, HSP90AB1, HNRNPA1, CD59, CTNND1, NDUFS5, HNRNPDL, GPX1, SAFB, LARP1, PGK1, ZC2HC1A, RANBP2, POLR2J, RPS2, AFF3, SNAPC1, PGRMC1, RPLP2, PRDX2, DNAJA1, CCT8, ACTN1, APOBEC3C, MRPL51, RPS8, EXOSC3, UBQLN1, USP33, MAP1A, LGALS3BP, ENAH, CCDC80, NDUFB4, GADD45B, PTK2, MOK, S100A13, SUMF1, STMN1, SELENOM, GPX7, RPL27, NRK, PCOLCE, NSA2, RTCB, SNRPE, CD63, RNF114, SERBP1, C1QTNF2, CFAP410, MSH2, PDLIM4, RANBP1, VDAC2, BST2, E2F4, FKBP2, GRHPR, FEN1, HMGN1, JUNB, BCL2L12, TOMM22, JUN, SEC11A, SELENOP, GSTM3, FNBP1L, ADIPOR1, FANCL, DYRK4, MAD2L2, HLA-B, CCN1, DDX17, NARS1, G3BP1, NBEAL1, BNC2, RPL22L1, HMGN3, ARID5B, PDLIM7, ITGA1, TPM4, CENPX, CALD1, GALNT11, TPM3, CALHM2, TADA3, PROCR, HMGN5, RFC4, EIF3D, CDK5RAP2, C1R, COL9A1, ILK, MRPL41, NDUFB2, TAF3, LYAR, IFITM3, PLEKHA4, RPL39L, VMA21, LYRM4, FKBP14, NDRG2, AHNAK, TMED4, PURB, ZBTB38, SRSF3, RPS3, EEF1D, ZNF738, CAPN1, QKI, TPM2, EBNA1BP2, MYL6B, PLTP, RABAC1, HMGB2, THY1, VPS36, POLR1D, ANXA5, FOS, NCOR1, KLHL24, ZNF770, ATP2C1, RPL5, HMGN2, IFT81, LRRFIP1, MDFI, PHB2, LPP, SEC62, NUDT9, ID3, EPS8, PRAF2, NCALD, AEBP1, FRMD4B, TGFBR3, SLC25A39, AHSA1, RPRD1A, PSMB2

Column: 13073_2019_615_MOESM5_ESM.xlsx-Cluster_2-Gene
Genes (673): CPED1, NRIP2, RERG, ALX1, BTG3, TSPAN2, CALD1, ZFP64, TSN, SEPTIN11, HLA-B, STAU2, ARL6IP1, C15orf40, KIF2A, GUCY1B1, ABCC9, COL9A3, RACK1, TMEM179B, MDH2, VCL, RPS6KA5, UCHL1, MCM4, TPGS2, TSPAN4, RPS7, SFRP2, CAVIN1, PDLIM7, TCF4, MGP, SRSF6, CDADC1, SIPA1L2, SAR1B, ARHGEF17, NOTCH3, POP7, PFN1, EMP1, MAP3K20, G2E3, PTTG1, CSTF3, DDIT4, PRELID3B, ST6GALNAC4, TRIM56, HINT1, RPS18, MRTFB, ICE2, SEMA6A, RPS14, HNRNPC, STAT3, SORBS3, PLPP1, TRPM3, TMSB4X, DCN, TPM2, GTF3C6, CRIP2, NSMCE1, IVNS1ABP, LIMA1, ARID5B, PIP4P2, PELO, EEF2, PLEKHG2, SYNE1, VSTM4, HDAC5, GABARAPL1, ABHD14B, HSPG2, PTGES3, ARHGDIA, SOS2, APBB2, MORF4L2, CCDC25, CSRP2, JPT2, ANGPT2, RHOBTB1, ATP5F1E, GGH, JTB, CTSK, CHD3, CC2D2A, FILIP1L, MGST3, LRRIQ1, MSRB3, PAX8, RPL3, HOXB6, RNASET2, RPL21, RPL19, PITHD1, SVIL, RNF24, TCEAL8, UNC5B, GPM6B, TMEM14C, ZNF106, TFPI, ITGA8, VIM, ATOX1, BCL7A, SLC25A37, CKAP4, NME3, CKS2, PDCL3, MYL12B, STMP1, TNC, ANP32E, MAP4K4, PPIG, RFTN1, DHRS4L2, FOXS1, PLPP3, VCAN, TUBB2B, PYCR1, MESD, RASL11B, NUSAP1, MTSS1, PLK2, LBR, CDCA7L, RPS8, ZNF385D, TMEM230, CHCHD6, RPL13A, FOSB, FN1, CNDP2, RPL23A, BCAR1, SOCS2, ENPP2, PPFIBP1, NBEA, MYO10, USP53, NECTIN2, TCIM, FUBP1, RHOC, ZEB2, GOLIM4, MRPL18, PCDH9, PLPBP, GSTM3, MARCKSL1, SLC8A1, NUDT1, VCAM1, STMN1, CD83, HYAL2, PLEKHA4, UBXN1, NDRG2, KCNMB1, RPS9, CTSC, TASOR, RPS11, ZWINT, ZYG11B, UBE2A, PSAT1, BTG1, CALCRL, POLR2M, MAGED2, SET, MEF2C, MMAB, KPNB1, RPS2, PDLIM1, TMPO, COA1, NRBP1, ATP1B1, ID2, NVL, ACADVL, MCAM, ZNF331, SLIT3, TRIM38, MAPT, C1QTNF3, ANXA2, RAB28, CCN1, ERCC1, SRSF7, UBE2E1, SEMA3A, NNAT, FBXO5, GSTM4, FERMT2, ZEB1, MAP1LC3A, LUM, SRPRA, S100A6, SOX4, CXXC5, RPL15, CD248, FSCN1, ZNF3, BIRC5, HS2ST1, PA2G4, GET1, TCEAL7, CLDND1, LHFPL6, UBE2G2, PDGFA, CNN3, UQCRB, RPL32, PMP22, AOPEP, FLI1, RAD51AP1, TCP1, KIF20B, RPS6, OAZ2, RPS27A, GPC3, CDK5RAP2, JUNB, IGFBP4, GNPTAB, DAB2, TUBB2A, A2M, RDX, IER3IP1, COL21A1, TOP2A, NEO1, CLIC4, MRPL57, FHL2, GNAS, MLLT3, GJA1, MAD2L1, GATA3, PLXND1, GPX4, SMC4, ATP1B2, RPS27, KHSRP, DPM2, ACTG1, XBP1, NUP62, SPINT2, NACA, ZFHX3, IMMP2L, BMP4, EIF3J, PRKG1, BGN, HMGB1, IFT43, NDRG3, DERA, RPL10, LMNA, MOB4, AK1, PDCD5, UTRN, NUCKS1, TRO, IMP3, AP3S1, TGIF1, PRSS23, COL4A1, LGALS3BP, ARHGEF2, RPL13, UBE2E2, NCALD, NDUFS7, GPRC5C, TPPP3, NOM1, IDI1, NAB1, CLSPN, TIMP1, LCORL, COX5B, ATP5MC2, FOXP1, GPRIN3, ITGB1, SLC25A6, AIF1, IMPDH2, DUSP6, SLC39A10, FOXN3, MGME1, FILIP1, DYNLL1, CANX, ZFAND2A, RGL1, CXCL12, MPRIP, NASP, GNAI2, RTN3, FAM110B, OSBPL1A, HSPB1, MPC2, THY1, ANXA1, IRAG1, LIMD2, TBC1D1, CBR4, RPL34, TBX3, ADD1, NPM1, ALKBH7, SEPTIN4, TPM3, MDK, TM4SF1, IER2, CPE, ID3, CD200, SNRPD2, BEX2, ZFP36L1, FKBP5, SNAI2, SH2D3C, YAP1, TMEM204, EZR, TSTD1, SMAD1, TPM1, SPARCL1, ARHGAP18, MOXD1, SSBP4, GPSM3, G3BP1, GXYLT1, COTL1, ROCK1, MEIS1, GET3, FKBP1B, DLC1, MYL9, PCLAF, EIF2AK1, ENC1, S100A4, CADM1, FLNB, HOXA10, IGFBP7, SLC38A1, HLA-C, PSMA3, LCA5, BTF3, NRP2, EFEMP2, PPIA, TUBB, S1PR3, THYN1, MFAP4, ZC2HC1A, TTC1, TBPL1, GNL1, MYL12A, FGFR1, LAMC1, ACTA2, JMJD6, SH3BGRL, DDR2, UBP1, TGFB1I1, CRABP1, CXADR, NXT1, NR2F2, SUPT16H, CENPF, PABIR1, COL5A1, DNAJC12, MYL6, RPL6, RTL8B, GNG12, HSP90AB1, SVIP, UBE2K, HOXA9, SELENOW, ECHDC1, PRAF2, FLRT3, TLN1, EBF1, DNAJA1, RRAS, KCNJ8, ITM2A, NUCB2, TCF21, RAD1, JUP, PEG10, WSB1, SLC18B1, HRC, NAP1L3, KCNE4, CENPM, TPM4, MCM3, ADAMTS5, EIF4E2, ASPM, TSC22D4, RPLP1, PRC1, SLC25A5, SHMT2, MTF2, MFGE8, EMCN, GTF2F1, C1orf54, PLAT, BCL7C, SYTL2, RFXANK, ST6GALNAC6, CDCA4, BUB3, TAGLN, TUBA1C, RPS12, DSE, SMC3, LAMB1, NDUFB10, ENG, RPL23, FTH1, ANO6, ATF6B, CLTA, ARRDC3, EDNRA, CEP85L, PPP3CA, AGTR1, TAGLN2, RPLP0, AHNAK, CNKSR3, RPL30, PLS3, ARHGAP29, CDCA7, AKAP9, ITM2B, IARS1, NCAM1, RABGAP1, SEPTIN7, SGCE, DGKB, CALM2, OCIAD1, HILPDA, PDGFRB, SOD2, DGKH, N4BP2, ZYX, RPS4X, TPT1, ARL6IP5, FLRT2, AKR1A1, SSBP2, VKORC1, RPS3A, MPG, HSP90AA1, BEX1, CRTAP, RPL4, FIGN, PFDN5, RGS16, F2R, WDR54, TMEM109, TERF1, C5orf15, HCFC1R1, ATP6V1B2, SERPINH1, NOAZFP, NUDCD2, SAE1, HEYL, HMGB3, RPL18, HOXA7, SPARC, BZW2, RPL37A, XRCC6, MKI67, COXFA4L2, PTEN, CCDC137, PPP1R12A, MYC, CCNB2, RPS27L, RPL22L1, NDUFV3, PCBD1, JUN, FNDC3A, DTX3, RAB31, NOVA1, MTHFD2, HOPX, UACA, AFAP1L2, PDLIM4, AP1S2, RBP1, ISYNA1, UBE2T, TSPAN14, PALS1, JAK1, TGFBI, SNRPD3, CLDN5, PTPN12, KLHDC8B, SERP1, DNAJB1, PGF, LTBP1, EGFL7, PTN, RARRES2, HEY1, SYDE1, S100A16, LASP1, DENND1B, C12orf57, TMEM106C, C2orf69, RAI14, MEST, TAF9B, HMGB2, INSIG1, ITGA1, MECOM, RSU1, COL4A2, FZD1, HSPH1, SERPINF1, TUBB4B, HNRNPA1, WFDC2, PDE1A, IGF2, NUCLEOLIN, PDE3A, GUCY1A1, CENPW, SMS, ANGPTL4, SQLE, MYLK, RPL8, CKAP2, LRRC4C, ZFP36L2, ENAH, FIS1, RPS24, IER3, CDC42EP3, RPS5, PGM2, CD9, AIG1, RPL12, HMGCS1, SNRK, BAG3, SRSF2, BMP5, MYO1C, PLOD3, CDO1, PRXL2A, CFL1, ERGIC3, UBE2E3, ARF1, ADISSP, RPL10A, APOC1, CYRIB, RBM7, LRRC41, RPLP2
